Paper: PMC9702864 (part 1 of 2)
Gene lists read by software from the paper's tables and supplementary files (Rummagene). Names were converted to human gene symbols, whatever the organism studied; row order is not kept.

Column: 12985_2022_1930_MOESM3_ESM.xlsx-both_down-gene_id
Caption: showed the highest upregulation in the COVID-19 cohort, followed by MRPL24 and MRPS12 (Fig. **3**)  Additional file 3. Table S3
Genes (1806): ITPR3 SLC22A23 CSPP1 SMAD3 CBLL1 MAP2K5 NFATC2 MRM1 SLC35D1 TYW1B HLA-DQB2 SETDB2 RPS4X EEF2K CD81 ELP1 RTL10 TGFBRAP1 PHF7 CTDSPL2 SNX25 SUGP2 ENTR1 ZKSCAN8 ARMC5 CCDC102A ZNF75A ZNF71 NCR3 PRR5L RGPD4 POLR1C DELE1 ZNF512 QRICH1 PATZ1 HTATSF1 MCMDC2 IKZF3 CYB561 ZNF286A DIS3L2 NSG1 MGMT ZFP90 LIME1 THAP4 SYNJ2BP SIRT1 HMG20A HNRNPA1 XCL2 CRY2 SCIMP LANCL1 ZNF689 ARL4C TMEM116 SH3BP1 DTHD1 PIGW DFFA RPL3 CEP250 ZSCAN12 ANO9 EFHC1 GLG1 ATP5MC2 TMEM245 ARRDC2 SPG7 ILF3 CFAP73 USP53 FBF1 URGCP PEBP1 SPATA20 PLEKHA1 TMEM138 CBFA2T2 CFAP97 DAG1 GPATCH1 JMJD7 SLC25A36 CNPY4 MYC SACS TRIM65 SPDYE8 CASK USE1 ZNF875 MBTPS1 CCDC88C ZNF3 TRAF5 HAS3 PPP1R13B PLXNB2 ZNF587B TSEN2 RIOX1 CEP85 UBE2G2 MFNG ZNF714 TSNARE1 ZMYM3 LDHB ZNF792 EIF3C ING5 CERKL TBC1D10A ZNF544 TSR1 HLA-DMB MTOR P2RY10 LUC7L DEAF1 ZNF559-ZNF177 TCEA2 NUP205 DNMT1 PRKCQ TRAF1 DROSHA TARS3 ZNF761 PARN FAM50B ZNF337 TGS1 CARMIL2 KIF3A RIOX2 PYGO2 COG2 SYNGAP1 DDX55 SIGIRR ZNHIT2 ATMIN HLA-DOA ZNF664 MAPKAPK5 GNB1L CAMK1 GARRE1 ELAPOR2 HLA-DPB1 TUBGCP4 TRMT2B RBFA HLA-DQB1 BCL2 ADA2 GATA2 CHCHD6 LDOC1 LCLAT1 DCAF4 ZNHIT6 SMPD4 RPL4 AGAP5 NPIPA2 C2CD2L MLLT3 BRD9 PRR3 TRUB1 ABCC1 OBSCN ODF2 LPXN SLC25A26 DDX51 TP53 UBE3D GIT1 CASTOR1 TAF3 UBE2D4 MORN3 GHDC RABGAP1L ZNF28 ATP10A ZBTB24 PCNX2 CEP95 NRROS COLQ INTS4 LZTR1 SPTAN1 PPARGC1B FBXL17 DNAAF10 DNLZ IL17RC IGFBP4 MIB2 WDR46 KDSR TBC1D9B FAHD2B RPS18 TIMM10B AGAP9 ZNF850 ZNF737 JAKMIP2 URI1 BBS2 OTUD3 TOMM20 PIK3C2B SRFBP1 WDR74 MLYCD RPUSD2 GPR68 NVL ZNF345 USP37 DFFB IL21R SPN PIGO REPIN1 TAF1C NEK1 KDM1A WDR59 SREBF1 HLA-DOB EOMES ANKS3 ACACA ATG9B RPS14 PAOX TRPM7 IPO9 ZNF565 CACNA2D2 CUL9 TNFRSF4 PPIL2 VIPR1 KLF11 ZNF783 SGPP1 BACE1 FCSK STK25 WDR73 ULK2 VEZT VEGFB EPB41L4A TERF2 TC2N CD79A MPRIP TRAPPC6A RAD51D C3orf18 CARD11 CLMB TMEM161B RPSA2 UNC119B POLH ADAT2 TIAM1 TMEM134 SUPT3H CD2 CDIP1 PRSS23 UGT8 SEMA4F LRRC24 ITPKB NPIPB11 NAV1 DIMT1 PROSER3 ARHGEF39 RUSF1 NEIL2 CEP131 BMF EIF3CL SLC25A29 AKAP11 DDX18 NOL8 PCNT PTGDR UCKL1 PHF10 TGIF2 NLRP1 MTA3 ZZZ3 GLI4 TRMT13 AGAP4 SGSM2 TSPOAP1 TGFBR3 EEF2 NOA1 KDM2B IMPDH2 DBP FOXP3 MAGEF1 ARL14EP IL2RB DVL1 ACY1 MOB3B OGFOD1 WDR36 ENDOV POLR1B TCOF1 LETM1 PIDD1 SLC12A4 ZC3H7B SMG6 CLIC3 PTK2 SPDYE6 RABL2A BCL7A FBXL6 CDR2 NPIPB3 NME3 PLGLB1 GGT7 NIPAL3 EIF3L LCK APBB1 LSG1 CD7 GATD1 ZNF444 MAN1B1 POLR1F DGKA POP1 SURF6 TPCN1 CHN2 ZNF324B MED9 TASP1 CDK10 SKAP1 GSPT2 SLC24A1 RPL18A CCDC142 PHF14 NCAPD3 CPSF1 DPH7 NCBP2 GPHN CIPC PRKCH POLA1 CIB1 EPB41L2 B3GALT6 NSMCE3 DDX27 WDR3 TTC27 CD74 PUS1 MEN1 PDE7A ITFG2 NUDCD3 NFATC1 UBIAD1 FAF1 NUP160 AARS2 SCMH1 HP1BP3 RGPD6 TTC22 TMEM120B ZFP3 ISYNA1 ZNF626 SCAP FAM117B WWOX WDR6 HEATR5B DBT DOP1A FAN1 RPL10 ZNF48 DEXI TRABD2A ZNF675 ZCCHC4 PAIP2B YLPM1 CHD3 THUMPD1 NISCH EIF2AK4 RFX5 MTSS1 AGFG2 RTEL1 GNLY TMEM8B NPIPA1 EIF2AK3 ACBD4 LTBP3 TYW1 ZC3H8 NPDC1 CCDC107 KNOP1 FGD6 CUL7 CTSW VMA22 EPHX2 DNPEP RPLP2 TTC17 SPHK2 PLPP1 ZNF562 ZNF264 ZNF609 LSS TMEM268 DNAJC30 DCUN1D4 OXNAD1 ZNF358 STK39 GIMAP5 IMP3 DDHD1 CD72 SLC35E2B KAT6B S1PR2 CDC23 DCAF1 SPPL2B R3HDM1 CABIN1 EIF4B CDKAL1 EFCAB13 EXOSC5 APOBEC2 RGPD5 TENT4A LINC02210-CRHR1 NOB1 ZNF583 ZNF280C SS18L1 RIC8B NMUR1 CD84 QRSL1 CLUH NR2C2AP TRIM17 KAT7 NBAS METTL26 SEH1L TMTC4 TSHZ2 ZNF431 IPO7 PHTF2 NEMP2 MBD3 PDCD11 C1orf35 UBTF ENTPD6 ADAM22 TOM1L2 ERG28 MBNL2 EMC1 RBM15B LRIG2 P4HTM CNNM4 TUBE1 ZNF606 ULK4 IMMT GSTM3 TEX10 GTF2H4 SMYD5 YPEL1 SELENOM ATF7IP2 RPLP0 ZNF76 ACAD9 ZNF785 RGPD8 ERCC6 MFSD12 SAMD1 ZNF786 VPS13C BLCAP CARNMT1 PARP1 SDR39U1 TULP4 MEX3C LTO1 PDE6B RASSF7 FBXO31 ZFP14 TASOR2 PITPNM2 ENOX2 ACOT2 RNF216 PWP2 INTS9 PTMA DZIP3 RBL1 RPL29 RIC3 PLA2G6 ANKRD36C EEIG1 SLC12A2 CENPC LBH IL10RA SLC25A23 ECI2 FNIP2 FXYD5 CCDC7 IL7R AHNAK RUSC1 RPL23A ZNF33B ZBTB4 KIAA1328 PCED1B TTLL5 CREBZF HPS4 GRPEL2 MZF1 PPP1R16B PDE4DIP GRAMD2B GNPNAT1 APBA2 PLCG1 ZSCAN25 RASGRP1 DGCR6 APOL3 HSD17B8 FYCO1 CYP20A1 DDX47 JMJD4 RAD50 ZNF212 RNF220 MED24 IL24 NOP56 CD27 RBBP9 RUNX3 LCMT2 CACNB2 INPP5F EEF1G SPOCK2 BMS1 RPS19 DLG1 GSE1 FRMD5 TMC8 CALHM2 SETD6 ZFP36L2 HLA-DRB1 EPHX1 MMS19 DPP7 CAND1 ZNF146 SYTL2 ZNF248 EPCIP ZNF141 NAPEPLD SETBP1 SNED1 ZC2HC1A DPP4 ABL1 PPRC1 CPED1 NT5DC1 ABTB3 BCOR IARS1 LARGE2 EDC4 SLAMF6 CRIP2 BDP1 SYNRG AMT PRKACB FOXO1 EXD2 PHC1 SLC20A2 CNOT6L MAK16 MCPH1 LIMA1 NFX1 NCR1 NUCKS1 ZSCAN21 SLC16A7 DBR1 ITM2A FAAP100 IFNLR1 TOMM70 AGPAT5 TMEM42 ZNF317 KANSL3 LAT CLCN7 CXXC5 CCDC92 ABI3 SCRN2 RPS28 CYP4V2 GIMAP1-GIMAP5 HACL1 PRRC2B NSMF PCDH9 ZNF559 ATP9B DCTD PVRIG EIF2B5 ITGA4 BRPF1 SCML4 GTF3C4 DNAJC11 SNRNP200 ASXL1 PFKL STK32C RRAS2 MCCC1 RPTOR LRBA MTX3 ATR SFT2D3 CXCR6 RPS5 THTPA ZFP82 ZNF266 C12orf57 ZNF696 PANK4 DNAJC24 DIDO1 LSR URB1 ZMYND11 TTC3 RCC1L PREP TRIT1 SYMPK FBXO21 PAQR3 SERF1B FCRL3 GPM6B SCAF4 WDR81 MDN1 ATP6V0A2 POM121 KRIT1 UTP3 PITPNC1 ACAP3 CNST ITGB7 ZSCAN22 TNK1 ESRP2 BIVM-ERCC5 ICA1L OSGEPL1 MYO6 NPIPA3 DGCR6L POGK CEP164 SLFN5 CIITA UST SAMD10 MYBBP1A EHBP1 FLT3LG FBXO41 SERGEF HVCN1 CD96 ZBTB40 SNRPN KCTD7 SPIN1 NOL9 PLGLB2 IDUA LMF1 SLC25A15 PTBP1 DUSP7 INPP5E COQ8A ELP2 ESYT2 NOL11 REX1BD CCDC191 AAR2 LFNG LRRC8B H1-10 PTGES2 SP4 NCDN OGG1 TMEM25 ZNF227 TCTN3 RFTN1 NELFA PPP3CC EXT2 PAXX ARHGEF3 POLR1G SH2D3A CHMP7 ATIC MAF RPAP1 NSD2 ZNF320 TTC19 TRIM35 EXD3 SBF1 ZNF567 ANGEL1 ADGRL1 RNF126 TSEN54 AMBRA1 PIEZO1 CDPF1 SLC29A1 GALT MPI ANKRD54 UTP25 ATP6V0E2 PPAN GGA2 CRIP1 NUCLEOLIN PRPF39 POLR2M USP45 RPL22 RPL15 LZTS2 RBM19 AGK TMEM161A TRIM4 LPIN1 ANKRD46 LTA NCOA5 TMEM177 SLC4A7 FAM43A PATJ AP3M2 TTC39B HLA-DQA1 STAT4 SPATC1L FCMR KLRB1 CRTC1 BCL7C AEBP2 HLA-DQA2 FASTKD2 PKD1 SERHL2 PRKX XPO5 DNHD1 WDR7 NOL6 DHX32 RHOBTB2 NEMP1 SHQ1 ADAM28 PPAN-P2RY11 TRIM44 CA5B ZC3H14 PDCD7 PTCD3 EXOSC10 THADA DET1 MORC2 NUP155 ABCF1 SAMD11 KCNAB1 GPAM TMEM204 EHMT2 SLC25A1 CX3CR1 ZNF671 MST1 SLC2A4RG TTC39C ZBTB14 ZNF793 CRTAP MROH1 ABHD14B SMARCA4 DHPS C6orf136 CD244 P2RY11 TIGD1 ARHGEF9 TRMT2A KLRC4-KLRK1 ACACB GFM1 ZNF764 ARHGAP5 ITK UBQLN4 AKAP8 C19orf44 SUMF2 AGO1 ZNF428 CSF1R NPIPB5 RAB11FIP3 OTUD4 FBXO32 NAAA KRABD2 COQ6 CDC25B ZNF790 WDR82 SPDYE1 MAZ MAP7D3 RHOF AFG2A METTL15 SRRM1 ACTR1B ADARB1 ADRB2 SLC25A45 NUP188 TLE5 GPR183 YDJC EXOG MTR SH3YL1 OPA3 POMT1 AAMP CROCC NUP133 ANKRD52 ERCC2 TRIM28 LYRM7 MAD1L1 TCTN1 SMG9 RPL13A NPAT IBTK CD3D PCYOX1 RNF43 CYTH3 TMEM41A FARP2 PCID2 CKAP5 EOGT TPP2 LDLRAP1 AMMECR1 PRMT7 SNAPC4 STIM2 ANGPT2 LRRC58 AFG3L2 CSTPP1 RPL32 RPS6KA4 ELP3 SPNS2 ZNF589 ESYT1 STX2 RPL14 TXK DHX30 JRK CIRBP EEF1AKMT3 TRIM47 TTYH2 PPP1R3F NOLC1 TAMM41 ZNF585B SIDT1 DEPDC5 ZNF83 CD3E CMTR2 CDC14A GOLGA6L9 TOX CD8A UBE2Q2 TMEM106A HMGXB3 SBK1 INTS5 CAPN10 SLC25A32 CACTIN TAB1 PLEKHA5 CCR5 LRRC45 CARF ADGRG5 PMEPA1 DGKQ ARFGEF2 CCNL2 NUP88 ZNF777 DDX24 LY9 CFAP410 SPOUT1 ADGRA2 UBASH3A USP24 SNX29 GGACT CHERP PTGER4 VPS51 POLR3E CD160 ENG METAP1 PARP15 NAGPA COQ4 CEP192 POU2F2 ZAP70 RASA4B SIRPG AGAP3 SPDYE5 BBS1 SH2B1 HGH1 ARFRP1 ZNF827 ETS1 CARMIL1 ZNF780B PTPN4 ZNF573 CRYBG3 LAS1L KLF12 CTSO RPL37A PDCD4 TMEM150A TP53RK CAPN7 JADE2 RMP64 NUP93 ATRN ZMIZ2 SLC46A1 DHRS3 NKTR DPY19L4 FCRL6 TMEM243 TBC1D4 LRPPRC TMTC3 DPH6 ZNF134 TRMT61A MRI1 DCAKD ZNF362 TRIM68 RSAD1 C1orf74 NAXD NUFIP1 HNRNPR GCFC2 SCRN1 USP40 MSH2 SURF2 PTPRCAP ABCC10 MMP17 HEATR6 FANCF BACH2 POLRMT COPS7B PDP2 ABHD14A-ACY1 GUF1 DALRD3 SNURF BCAS4 SYT15 CCR6 INPP4A MPHOSPH9 FAM227B MYBL1 TNFRSF25 DDX19A PLCXD1 RDH13 ZNF43 NBDY AHCYL2 GTF3C2 PIK3IP1 MMAA SLC27A1 LARS2 SNAP47 NAA40 SPDYE2B OXA1L SLC25A35 ZNF574 REPS1 RRP1B RORA PRXL2B CLSTN1 CDAN1 PTDSS1 ZNF91 SERF1A CAPN15 ZNF546 BIN1 TCF12 DUS3L NANP FDXACB1 H1-3 ANKMY1 ARRDC5 ZNF8 TCERG1 LEF1 TRMT61B DCAF17 PPP1R16A MUTYH MTRFR C1orf167 SLC7A6 PLA2G4B MDFIC ZMYND19 TTC16 LTBP4 HIP1R XPO4 ZNF621 PJA1 ABCD4 RPUSD4 FAM53B PCSK7 PABPC4 ACSS1 STMN3 RPA1 NAA25 TRAT1 C5orf63 NELFB IFT54 CEP290 RASA4 EVL KLHL20 TAF15 CYB5R5 RUFY3 UTP23 RARG TESPA1 RPS2 ZBTB9 MOGS KLRG1 GOPC P2RY8 METTL16 SORBS3 SSBP4 PLEKHF1 RALGAPA1 GZMM TRMT11 ABCC9 HSF2 HAUS5 SPICE1 TTC9 EXOSC6 HNRNPDL REV3L LTB BCL11A SFI1 HIBADH KAT2A INTS11 DYNC2I1 PER3 ZHX3 NMT2 FOXN3 SLC39A10 APOBEC3D FBXO25 APEX1 QTRT1 ERI3 N4BP2 ZNF302 CCL5 PCSK5 NAT10 VPREB3 UTRN RPL10A SKIC3 MARCKSL1 PMPCA IKBKE TMEM192 PEX1 CEP78 MLLT6 RNFT2 NCBP1 KLRK1 SLC12A7 BPHL ULK3 NOP2 LRRC14 LPAR5 RPL18 USP11 ZNF836 SLC25A25 DNAAF9 ELK3 BCL9L WBP11 PREPL ARHGAP35 DHX35 RECK EVA1C INO80 EPRS1 DHX37 RNMT SLC60A2 LARS1 AKAP1 PLEKHB1 TMEM135 HABP4 JMY CBLB EP400 ZNF395 RNF214 HDHD3 IPO5 GATA3 RPL28 CD8B RABEP2 THAP7 NCALD PDGFD MGA DHX57 PCED1A CDK6 RPS15 PXMP4 WDR91 TARP HLA-DRA PI4KA RHOH DDX54 FAM78A CCSER2 SEC31A SARM1 BLOC1S3 RNF144A RCC2 PTCH1 YARS2 ASPSCR1 ENDOG SMARCD1 SMARCAD1 ABI2 NUMA1 GOLGA8A ATM TMEM63A PRPF19 THEM6 HLA-DPA1 LRRC47 COX18 MTERF4 CD5 SIPA1L3 RABL2B RRP15 MPEG1 PELP1 EDRF1 PPARA RACK1 DOCK10 TMC6 PDIK1L HLA-DMA CAMK2D CCDC14 MAP3K14 FUOM XYLT2 FBXO44 APRT INTS6L RRN3 PACS2 ATP8B1 ASB13 ZBED4 TCF7 GPR18 CD247 SLC29A3 PRKCA USP36 FXN RHOT2 MOAP1 NPC1 ZNF717 ZNF529 CD6 DIS3L FHIP2B CTC1 ABCF2 SPDYE2 DNAAF5 SEMA4G KCNA3 NOP14 ZFP62 RASA3 GZMK ZC3H12D CLIP4 ZNF773 BDH1 WRN ZNF808 SMAD7 STEEP1 LRIG1 SF3B3 DDX10 FAM135A ZNF37A ALKBH8 CBX7 SAMD3 ALDH1A1 B3GALNT2 SPRED1 RNF125 ST6GAL1 CAMK4 ST6GALNAC6 DNAJA3 TOB2 POGLUT3 SLAMF1 VAC14 PRMT6 GOLGA8B RPL13 ABLIM1 CLASP2 USP5 POLR3B TMEM94 TRIM52 RPS13 STYX RTTN INPP5B GSDMB ERBB2 BRF1 PPIH LIX1L PLEKHG3 NOP53 BBS9 POFUT1 INPP4B NPIPA7 PCYOX1L CD22 KLHL42 COL19A1 CTNND1 PHKG1 LLGL2 USP28 TBC1D31 CCDC57 DDHD2 SLC35E4 RBM26 SFMBT2 CHD6 NPIPB4 FTO PAN2 MADD EIF3F ZBTB25 MEAF6 RBM14 DGKE ARHGEF18 RAD1 PEA15 TYSND1 ATG16L1 AARSD1 REXO4 ZFP64 SIRAL2 HIVEP3 ALKBH2 MAP3K4 OFD1 PDE12 ST3GAL5 TIGIT WDR54 GRAPL WARS2 DNAJC10 ZNF101 SUN1 METTL2B FNBP4 TELO2 OCIAD2 DUS1L RPS16 BTBD6 RPS6KA5 AGMAT DDX28 IL27RA IL4I1 ZNF211 MEF2C S1PR5 PRAG1 NSUN6 SIMC1 HGSNAT TUT1 NFATC2IP RPL5 PLCB1 SHPK E2F6 OSBPL3 UTP20 MYO19 MIGA1 SPDYE3 PLEKHO1 THEM4 RABEP1 PCYT2 POLG WWP1 RFX7 CCR7 ASCC3 MFSD6 MYO9A TOGARAM1 ALDH16A1 TOM1L1 SEC14L2 RPL36 KICS2 PLSCR3 MAN2C1 RING1 TP53I13 TRIM37 ZNF500 SUCLG2 SLFN12L RAD52 EEFSEC ADK SLC25A6 DCAF16 ANKRD36B TXLNG ZNF142 JMJD7-PLA2G4B GNPDA2 SATB1 INTS14 NF2 MYO18A SHPRH TTC31 TNRC6C SMYD4 DENND11 FAM24B TTC21B HACL2 ZSCAN18 SCLY SH2D1A TMEM203 PAFAH2 CD101 ATP13A2 PHRF1 GTPBP6 GLOD4 GPR171 CSNK1E USP54 KRI1 AIRIM BCL11B NAT9 AKT3 HNRNPA0 FBXW4 DHRS4L2 AMPD2 PCCA NUP43 IGSF8 HEMK1 SUPT16H ZDHHC8 SEC31B FLYWCH1 ELAC2 ENOPH1 WDR77 TRMT1 CNNM3 EIF4EBP3 TNRC6A SLC37A2 ARRB1 CD3G SEMA6A PAXBP1 C1orf159 BCKDHB CD4 SPNS3 SIN3A NR2C1 THAP12 TBL3 TBX21 UNG RPS3 PTGDR2 SLC2A6 UBXN11 CD28 KIF21A HLCS GIPC1 ZNF195 NFATC3 HEATR4 SDAD1 CD79B TDRKH LIG1 CAD MAP4K1 KLHL22 CLCN6 ZNF2 ERCC4 TSPAN4 ZNF548 FCER2 NUP107 RHPN1 NPIPA8 TSHZ1 ZNF331 DDX56 ELK4 RYK CYB561A3 WDR43 SERINC5 DDX31 COQ10A TSPAN32 VPS13A MMAB KLHL36 ALMS1 MCCC2 NUP210 TCL1A PRPF6 MATK DNAH1 RPL8 KMT2A ATP8B2 GRAP ANAPC1 NBPF1 ECHDC2 NPIPA5 POMGNT1 FYN THUMPD3 GIMAP6 ZSCAN2 PURA CBX5 LONP1 LETMD1 ADCK2 ZNF263 PPP1R3E ENO2 QTRT2 C8orf33 NSUN4 KLHL11 MICAL3 KIAA1143 GEMIN4 C10orf95 TMEM223 MRPS27 POLR3A ICE2 TMEM209 COX19 GPD1L SLC35A3 CEP89 DENND4C SLC9A7 SLC38A1 FPGS DENND2D USP20 CD40LG TRMT10B PALLD GEMIN8 ITGA6 MALT1 FANCM NUP62 CLYBL CXCR3 ANKRD36 RPL7A AGAP6 TTC12 ZNF234 D2HGDH CRY1 AKR7A2 IFT140 NLRC3 PRPF8 LIMD1 PDXP ZNF616 ZNF805 PYCR3 PAQR8 L3MBTL2 NCAM1 RPL19 HEG1 CCAR2 PGAM5 ZNF880 RCAN3 POLE PLCD4 TMEM109 VARS2 PASK ANKRD26 ZGRF1 LAX1 TAF5L CD52 TNIK TUBGCP6 DRG2 TIPE1 PCBP4 GIMAP1 SLC5A2 MAN2A1 RPSA TANGO6 PIGL PEX26 GAMT CLEC2D HNRNPA1L2 TUBGCP5 ERAP1 IL32 STRBP TSLIG3B SLC25A12 MIEF1 RPL12 MYCBP2 IVD LIPT1 DTD2 ZNF124 LOC728743 PYHIN1 SLC41A3 DYRK2 ZNF347 ABHD14A TRIB2 ABHD15 BRICD5 PRRT3 GPATCH4 BRD3OS FBL TESK1 GCN1 ACTR5

Column: 12985_2022_1930_MOESM3_ESM.xlsx-only_covid_up-gene_id
Caption: showed the highest upregulation in the COVID-19 cohort, followed by MRPL24 and MRPS12 (Fig. **3**)  Additional file 3. Table S3
Genes (855): IFIT1 ORMDL1 SNRPB DHCR24 ZNF93 PFDN2 ABHD1 TAPBPL GGCT C22orf39 ARRDC1 LRRC37B H2AC25 GEMIN7 EIF2B4 DLEC1 PICK1 HFE TAF5 RSBN1L AAMDC SNAI3 TMEM106C MMD HNRNPH3 MRPL37 CDC37L1 RACGAP1 FLI1 ZNF778 UAP1 ZNF18 NDUFB10 BOLA2 STMN1 POLE2 HDAC7 MX2 PDIA5 BORCS6 JAGN1 ADORA3 TIAM2 SNN PSMB9 AUNIP ALDH2 UBL4A NBPF14 SRGAP2B GALM VDAC2 MTX2 KIF23 TRAPPC2L TOB1 CAMTA1 RMI2 CHPF SLX1B IFI44L GKAP1 NOP9 IL15 SPAG7 ORAI3 TRIB3 SSNA1 SPATS2 AKR1C3 LONP2 CENPQ CHAF1A RIGI FBXW5 EPB41L5 CHID1 KAT5 MRPL12 JUN VPS16 PGM3 NEDD9 ARL5A SULT1A4 TGDS BOLA3 IFI6 DUSP12 RARS1 MRPL27 MRPS23 FBXO5 CEBPG FSAF1 ERV3-1 EIF2B2 SEC61A1 ITM2C ATG16L2 VRK2 CASP10 C21orf58 CNTNAP3 ZPR1 MTFMT IER3IP1 CISD1 POLR3GL PPIL3 IFIT3 HAUS1 ZNF791 SCYL3 ASNSD1 AP5M1 AGA SENP5 PIGY GNG7 FXYD6 THAP8 MRPL23 NDUFS6 CENPU CHCHD4 PKIG CYC1 NSA2 OTUB1 RBM33 TNFRSF13B SSR4 UQCC2 MPG PSMD8 BLVRA ABHD8 GLB1 APOM MID1IP1 XPO1 PSMG1 C17orf58 DUT GTF3C6 POU2AF1 CASP7 FUCA2 ADPRS LRR1 MTHFD1L OGFOD2 TMEM179B FAM111A ILF2 RNF213 NUP37 DDX1 DXO TMEM185A YTHDC1 TMT1A CMPK2 YEATS4 CWC22 MRPS5 ZNF341 CMC1 SLC27A3 FKBPL ST7 SOCS5 ZWILCH PTCRA SGTA ZNF564 MAD2L1 EEF1E1 MRPL50 MTF2 PDCD5 ISG20 CIDEB ZNF706 MRPS7 BCL7B RSAD2 IFI27L1 TMEM80 RAN KIF20B FNTB EMC8 PKHD1L1 GNL3 SDF2L1 PRKD2 FIP1L1 RAB34 DIABLO PATL2 SNX21 P2RX4 BCAS2 NPIPB9 RCC1 SUCLA2 ARSG MVB12A FBXW7 CPT1B NAB1 OAS1 DEMA1 LMAN2L AMPH ECE2 IRF4 CTRL STARD5 ZNF117 RAB9A PHOSPHO1 ESS2 MRPL34 SLC39A11 STAP1 AIMP2 TMED10 SAPCD2 NDUFA5 CENPM HERPUD1 WDR12 CMTR1 USP16 ARHGAP11A SKA1 NDUFS3 SPSB1 MRPL46 DAP3 MRPL14 MLEC SPOP ANAPC13 ADSL ACTMAP TNFSF8 MTFR1L DERL3 UTP11 GRAMD1B ARSA HSP90B1 MOCS2 IFIT2 LIMD2 EGF CYSLTR1 SLC35E3 HDAC3 COMMD3-BMI1 DERL1 NDUFAF3 ITGB1BP1 RFT1 ATP5F1A MICA UPF3B ZNHIT3 MOV10 TRNT1 PCBD1 SLC30A1 SMS MRPL15 DNA2 NUDCD2 SLC1A4 TXNDC15 EFNA4 NME1-NME2 TENT5A PARP6 GPT2 PDF TXNIP METTL5 CCM2 DGKH TXN2 PLA2G12A CCDC73 STOML2 REC8 UBE2V2 CNPY2 PPIL4 PKN3 PDHB LGALS9 TRIP6 ZFYVE21 IGLL5 CPM PMF1-BGLAP GET4 CAVIN2 RXFP2 MRPL3 SEZ6 FCHSD1 TMEM273 PSME2 TIMM10 TMEM123 VAMP1 HMGN1 OAS2 TCF19 FAAP24 IFI27 INKA2 PIGT IFI44 C2 TXNDC5 STAT1 SULT1A3 MCFD2 MRPL35 CERS2 SPATA6 DCAF13 FKBP2 SARAF MRPL16 USP39 GIMAP4 SCAMP2 DPEP2 CCDC51 RASGRP3 KIAA0319 STOML1 PDIA4 GLRX3 EIF2S1 COPS6 EIF3I COL18A1 RUBCN DENND1B SENP7 CCNC ZNF688 SPINT1 DYRK4 MRPS15 IFT27 PPL CNP SLC35H1 PAICS FOXRED1 ASB16 MDH1 LYSET KCTD13 TMEM214 STAT2 GSTK1 TMEM230 COMMD9 CPPED1 SLBP ITPK1 RPA3 RPN2 RNF31 PRELID3B NUDC BMERB1 ZC3H6 UBE2G1 SKA2 NINJ1 PEX39 TUFT1 DPAGT1 APBB3 NQO1 HYAL1 RPP25L ZSWIM4 DDOST GIMAP2 EXOSC8 SRSF3 HSPA13 SLC25A5 ZSCAN29 BAK1 NDUFA8 TRAPPC14 UQCC4 PMAIP1 PHF19 VWA8 RIN2 PARP14 SLC44A2 ZDHHC16 MEIS1 MRPL40 LY6E CCDC24 PTPMT1 ZCCHC17 XAF1 ALKBH6 SEC14L5 HMGN4 LTB4R2 GFI1B CACNA1A KLHL21 UBE2N NEIL3 ECH1 EZH2 SLC39A3 HSD17B13 DDX39A GMDS PCNA PSAT1 SPATS2L ZFYVE27 ZFPL1 FKBP11 CDKN2A MFGE8 XBP1 BTG1 ACAA2 ING3 C4orf46 FDXR DUSP5 DCUN1D5 EMC9 VRK1 AIFM2 ATP6V1F PARP11 GNL2 SMC4 SASS6 PRAF2 TSTD1 GFPT1 ABITRAM MRGBP ORC3 ARV1 IFIH1 DIPK1B SRBD1 CASP8 MRPS33 PMF1 MRPL10 TAGLN2 XPNPEP1 OMA1 TMEM219 ASNS BMP6 RNF166 SSBP1 GMPPA PPCDC COPS8 BCL2L12 TBXA2R BRCA2 CALU PIP4K2C ZNF100 XTBD1 PUDP SMAP1 BLM FAM220A RNF168 SPCS1 SP140 OVCA2 PDCL3 USP1 RAP1GDS1 WBP1 NUB1 HSD17B7 INKA1 VDAC1 DDTL PSMC3 HSBP1L1 NDUFA12 NBPF9 ISG15 CLN3 UCHL5 GPN2 CCT8 CD38 MTCH2 FUZ CCNG2 MT2A POLR2E NDUFAF5 KLF3 SSB DHX58 PAN3 MGME1 CIAO2B SS18L2 C1orf198 SLC61A1 RNF34 PSMA5 NAA20 STAG3 NUDT18 BCCIP ACAT1 SQSTM1 MCM4 RNF139 GALE RNASE6 SNX22 MRPL58 MRPS11 KNL1 SLC38A5 SLC25A33 EAF1 SCRN3 CSF1 HMG20B NHSL2 PLRG1 BAG3 MMP19 NBPF8 PARP2 TMEM175 AGER IRAG2 TRAPPC4 PLEKHJ1 APOBEC3G NME7 GLE1 CFAP119 C10orf105 OASL GBP3 PRKCE MRPS18A MCM7 S1PR3 RTCB ATL1 METTL18 INPP5D NDRG3 C19orf25 TOR2A NDUFAB1 CFDP1 ABHD11 ERP29 FAM76B ERLEC1 S100PBP RILP RHBDD3 ARRDC3 PPA1 MRPL17 MRPS10 RECQL4 DCBLD2 ZBP1 CCDC97 PIGC SERPINI1 TTI2 MX1 NTPCR SPR FOXM1 GTF3A RNF114 NFYB CLK1 JADE1 TSLIG3C MKRN2 HDAC5 FUNDC1 SLA2 FANCA MLH1 LBHD1 MUL1 SPCS2 AKR1A1 ANAPC10 FANCL BBC3 CDK5RAP3 ZMYND8 TUBA8 CD1D SNRPD2 EIF3J ING4 CYCS TCEAL8 UCK2 RBMX2 PRDM1 HLA-F OAS3 SF3B2 ESRRA ACRBP ACTR6 PHETA2 ACADM PIAS2 SCD ZNF763 LETM2 TMEM205 ITGA5 HIBCH SRGAP2C PGGHG LARP1B PARD6A PML ADISSP EDEM1 APTX TMEM222 CCDC167 ATRAID TRIM5 DENR RFC5 CD47 STT3A DDX41 IFIT5 SKIC8 EIF4A1 SYNJ2 TUFM ATPAF1 ALG6 TIMCC PSME1 DNAL4 PPP1R2B SCLT1 GNPDA1 ATP23 CCDC82 C16orf54 BOLA2B NME1 ABCA7 SRP72 PSRC1 MCEE MRPL39 HDDC3 SLC3A2 NDC80 STX18 TRMT10C UCK1 COQ7 TM7SF3 MCM2 TMEM9 CSNK1G3 CALCOCO1 PYURF DSN1 SNUPN CSRP1 RPF2 RBM45 COA1 CRTC2 TMOD2 PARP10 C5 MRPS14 EPSTI1 ZCCHC2 TRIAP1 SFXN4 SMG5 ACP5 EIF3M KPNA2 SSX2IP PNKP C14orf93 ZNF821 ZNF33A HELLS COG4 EXO5 PIGH LYSMD2 DYNC2I2 SGO1 ACO1 RNF25 MANBAL HERC5 SELENOS FKBP8 SRPK2 CIMAP1B BZW1 NDUFAF6 NUGGC TOR3A PIM2 KIF27 BRIX1 HEXD CREB3L2 COX16 C9orf85 ARFIP1 AP1S1 SIRAL1 CENPP UBOX5 PPM1F TAP2 ZNF496 PSMC4 FH CREB3 DARS1 CLN5 AAGAB ADI1 RTP4 PRKRIP1 MCM6 COMMD1 LGALS3BP ALG5 SNAPC1 DDX60 MYO7B PCGF1 PARVB CYP51A1 CHMP4A PDLIM2 INO80C ZNF213 RRP36 PRKCZ RDH11 DPF2 MED21 SNRNP25 FEN1 REEP4 GMPPB MTERF3 PPP1R7 DGLUCY HYPK DNAJB9 TP53INP1 CFAP92 TTF1 CCT2 PKP4 RFC4 HMGA1 FCGRT FBXL12 RASGRP2 PPIF C12orf75 SLX1A ATP6V1C2 CALHM6 PEX19 GORASP1 CAMK2G HAX1 XKR8 GPATCH3 MITD1 SYS1 TESK2 PRDX4 WLS AIFM1 PPP1CC MRPL48 CKS1B RELL1 FAM13A COX4I1 MT1F KLHDC8B PCK2 PXMP2 SMIM24 CCDC32 ZSCAN16 HAUS8 SLC35F6 EBNA1BP2 TRA2B GFOD1 PCCB NME2 TPRA1 CDH23 OLA1 PAGR1
